Paper: PMC8716076
Gene lists read by software from the paper's tables and supplementary files (Rummagene). Names were converted to human gene symbols, whatever the organism studied; row order is not kept.

Column: mfab022.nxml--Unnamed_2
Caption: and overlapped independent of MeHg exposure dose. The overlapping features are presented in Table **2**  Features significantly overlapping between proteomic and RNA sequencing in main one-way ANOVA (P < 0.05) independent of MeHg exposure dose (Fig. 5). Yellow indicates upregulation and blue downregulation when compared with Ctr in two-group planned comparison test. Abbreviations: Ctr, control; LD, low dose; HD, high doseAbb.APOEDUS3S14L2CATDENTP2GFAPANXA7CATBRIDACATAANXA5TSN2VAMP1OATC1QBLXNDIRA2CTL2ECHBDCE1
Genes (14): ANXA5, ANXA7, APOE, C1QB, DUS3L, GFAP, HADHB, LXN, OAT, RIDA, SLC44A2, TSPAN2, TYRP1, VAMP1

Column: mfab022_supplemental_tables.xlsx-Supplementary_Table_4B-Upstream_regulators_significantly_affected_following_IPA_analyses
Caption: numbers, protein names, isoelectric point, molecular weight, and protein identification metrics are provided in **Table S1**  Click here for additional data file
Genes (246): ABCA1, ABCA7, ADAM10, ADAMTS3, ADCY5, ADCYAP1, ADORA2A, AGER, APOA1, APOD, APOE, APP, ARSA, ATF1, ATG12, ATP7A, ATXN7, B4GALNT1, BACE1, BCAN, BCKDK, BCL11A, BDNF, BNIP3, C1QA, C3, CALR, CASP4, CCL11, CCL5, CCR2, CCR5, CD14, CD200, CDK5, CEBPB, CERS2, CNR1, CNTF, CPE, CRY1, CSF1, CTCF, CTSE, CTTN, CX3CL1, CXCR4, CYBB, CYP19A1, CYP27A1, DAB1, DAGLA, DCC, DGCR8, DIO2, DLX1, DLX2, DPP10, DRD2, EED, EGF, EGFR, EGLN1, EGR1, EIF2AK4, EIF4E, ERCC6, ESR2, ESYT3, F2, FGF1, FGF2, FGFR1, FGFR2, FGFR3, FYN, GAL3ST1, GFRA1, GHRHR, GJA1, GJB6, GNPAT, GRIN3A, GSTO1, GSX2, HDAC4, HDAC5, HIF1A, HSP90B1, HSPA4, HSPA5, HSPB2, HTT, IFNG, IGF1, IKBKB, IL10, IL12B, IL1A, IL1B, IL1R1, IL1RN, IL4R, IL6, IL6ST, IRAK4, IRF9, ITGB1, ITGB8, JAK1, JMJD6, JUN, KCND3, KCNIP3, KDM1A, KRAS, L2HGDH, LAMA2, LAMC1, LCN2, LDLR, LEP, LEPR, LHX1, LHX5, LIF, LIFR, LMNB1, LPIN1, MAPT, MAS1, MECP2, MEF2C, MFN2, MMP14, MTOR, MYB, MYC, MYD88, MYOC, MYRF, NF1, NFE2L2, NFIC, NFIX, NKX2-1, NOTCH1, NOTCH3, NPC1, NRN1, NTN1, NTRK2, OGT, OLIG2, P2RX4, PANX1, PARG, PDK2, PDK4, PER1, PIK3CG, PITX2, PKNOX1, PLAUR, PLCE1, PLP1, PMP22, PPARD, PPARG, PPT1, PRKACA, PRMT1, PRNP, PSEN1, PSEN2, PTEN, PTF1A, PTGDR, PTGER2, PTGER4, PTGS1, PTGS2, PTN, PTPRC, PURA, QKI, RBPJ, RELB, RELN, REN, RGS10, RPS6KA5, RTN4, S100B, SCAP, SCARB1, SKI, SLC18A2, SLC32A1, SLC6A2, SLC6A3, SMAD1, SMAD4, SMAD5, SOD1, SOD2, SOX2, SOX4, SPHK2, SPP1, SPRY1, SPRY2, SREBF1, SREBF2, SSB, ST8SIA1, ST8SIA2, ST8SIA4, SUMO2, SUMO3, TARDBP, TCF7L2, TFAM, TGFA, TGFBR2, TIPE2, TLR2, TLR4, TLR8, TNC, TNF, TNFAIP3, TNFRSF1A, TNFRSF1B, TNR, TRAF6, TREM2, TSC2, TSHZ3, TYROBP, VEGFB, VLDLR, XPC, YWHAG, YY1, ZBTB17
